Paper: PMC7140482
Gene lists read by software from the paper's tables and supplementary files (Rummagene). Names were converted to human gene symbols, whatever the organism studied; row order is not kept.

Column: cells-09-00642.nxml--Gene
Caption: II (TaKaRa, Shiga, Japan, RR820A). The sequences of the PCR primer are listed in **Table 1**  The primers used for quantitative RT-PCRDMP-1ReverseDSPPCOL1A1CD90PHEX
Genes (5): COL1A1, DMP1, DSPP, PHEX, THY1
